Source: Rummagene, which extracts columns of genes from supplementary tables. Genes are given as human symbols even where the study used another organism, and not in the table's order.

Genes (609): A1BG ABCA8 ABCB1 ABO ACE ACP6 ACY3 ADA2 ADAM8 ADAMTS15 ADAMTS8 ADAMTSL5 ADGRB3 ADGRD1 ADGRE5 ADGRL2 ADH1B AFAP1 AGER AGT AHNAK AHNAK2 AHSG AKNA ALDH1A1 ALDH3A1 AMPD3 ANXA2 ANXA4 AOC3 APEX1 APOBR APOE APOF APOM APRT ARHGEF10 ARHGEF5 ARSA ARSB ART3 ASAH1 ASAH2 ASCC3 ASRGL1 ASS1 ATG13 ATN1 ATRAID AXL B3GNT7 B4GALNT2 BABAM2 BACE2 BEGAIN BOLA1 BPIFA2 BPIFB4 BRSK2 BTC BTD BTN3A2 C1QTNF9 C1S C7 C8A C9 CA5A CA6 CABIN1 CAPG CAPS CARMIL1 CASP7 CAT CBLN4 CCL11 CCL16 CCL18 CCL25 CCN3 CCN4 CD101 CD109 CD14 CD163L1 CD164L2 CD207 CD244 CD248 CD274 CD2AP CD300LB CD300LF CD320 CD33 CD36 CD38 CD4 CD48 CD58 CD6 CD7 CD80 CD86 CD8A CDA CDC14B CDCP1 CDH13 CDH17 CDHR5 CDON CDSN CEACAM21 CEACAM5 CENPP CEP112 CES1 CFH CFHR2 CFHR5 CFI CHDH CHGB CHI3L1 CHL1 CHMP6 CHPT1 CILP CLEC12A CLEC1A CLEC4A CLGN CLMP CLSTN3 CLU CLUL1 CNDP1 CNTN2 CNTN4 CNTN5 COL18A1 COL23A1 COL24A1 COL28A1 COL3A1 COL6A1 COLEC11 COLEC12 COMT CPA2 CPA4 CPE CPM CPOX CPQ CPVL CPXM1 CPXM2 CR1 CRELD1 CRELD2 CRIPTO CRISP3 CRTAC1 CRTAM CRYM CSF1R CSF2RB CSF3R CSPG4 CST1 CTBS CTCF CTRC CTRL CTSB CTSH CTSL CTSS CTSZ CXCL5 CYB5R2 CYTL1 DAPK2 DBH DCBLD2 DCTPP1 DCXR DDC DDO DPEP1 DPEP2 DPP7 DPT DRC8 DTD1 ECHS1 EDAR EDDM3B EDIL3 EEF1D EFHD1 EGFL7 EGFLAM EGLN1 EHBP1L1 ENPP6 ENPP7 ENTPD5 EPPK1 ERN1 ESYT2 F11 F13B FAM234A FAM3B FAM3D FAP FAS FBLN2 FCER2 FCGR2A FCMR FCRL2 FCRL3 FCRL6 FETUB FGF2 FGF5 FGFBP3 FGFR4 FGL1 FLRT2 FLT4 FOLR1 FOLR3 FRZB FUCA1 FUCA2 FUOM FUT2 FUT3 FUT6 FUT9 FXR2 GAL3ST2 GALNT10 GALNT3 GALNT5 GAMT GAPDHS GAS6 GASK1A GBP4 GC GGA1 GGACT GGT1 GGT5 GHR GIMAP7 GLIPR1 GLO1 GM2A GNPTAB GPC5 GPNMB GPR158 GRHPR GSR GZMB GZMH HAVCR1 HDDC2 HGFAC HLA-B HMCN2 HNMT HRC HRG HS3ST3B1 HSD17B14 HSDL2 ICAM1 ICAM5 IDI2 IDO1 IDUA IFITM10 IFNAR1 IFNGR2 IFNLR1 IGF2R IGFBP3 IGSF21 IL10RB IL12RB1 IL15RA IL16 IL17RA IL18BP IL18R1 IL19 IL1R2 IL1RAP IL22RA1 IL2RA IL31RA IL32 IL33R IL34 IL36B IL36R IL4R IL6R IL7R IMMT IQGAP2 ITGA2 ITGAV ITGB6 ITIH2 ITIH4 ITPA KAZALD1 KHK KIF1B KIF24 KLK10 KLK12 KLK14 KLKB1 KNG1 KYAT1 LAMB4 LAYN LBP LCN15 LCP1 LEFTY1 LEPR LGALS3BP LGALS9 LHPP LILRA2 LILRA5 LILRB2 LILRB4 LILRB5 LIPF LPL LRFN5 LRIG1 LRP11 LRPAP1 LRRC37A2 LSP1 LST1 LUZP2 LY6D LYPD3 LYZL2 LZIC MAN2B2 MANSC4 MAP3K2 MARCHF7 MARCO MATN3 MBL2 MCAM MDGA1 MEGF11 MELTF MEP1B MERTK METTL25B MFAP5 MICALL2 MILR1 MLH3 MMP10 MMP12 MMP13 MMP3 MMP9 MOG MRC1 MRI1 MRPL58 MS4A14 MSLN MSMB MSR1 MST1 MUC2 MYOC NAAA NAGPA NCAM1 NCAM2 NCAPD2 NELFE NEO1 NFASC NID1 NID2 NOTCH2 NOTCH3 NPHS1 NPL NPTXR NRCAM OAZ3 OLFM4 OSCAR OSMR P4HB PADI4 PAM PAMR1 PAXX PBLD PCBP4 PCDH9 PCDHB14 PCED1B PCSK9 PDCD6 PDGFRA PDGFRB PDZD2 PECR PFN4 PGAP3 PGAP6 PGLYRP2 PGLYRP4 PI16 PI3 PIGR PIK3AP1 PIK3IP1 PILRA PLA2G1B PLAUR PLB1 PLXNB2 PM20D1 PNLIPRP1 PNLIPRP2 PON1 PON2 PON3 PPP2R5B PRCP PRG3 PRKAR1A PROCR PROK1 PRR4 PRTN3 PSAPL1 PSPH PSTPIP2 PTPRB PTPRC PTPRH PVR PXDNL PXN PZP QPCT RAB40C RALGPS2 RARRES1 RBM43 REG3G RELT RETN RGMA RHBDD1 RHBDL2 RILP RNASEH2A ROR1 RRP9 S100P S100Z SAC3D1 SAMD11 SBF2 SCAP SCARA5 SCARF1 SCLY SCN4A SCN4B SCPEP1 SDCCAG8 SDK2 SELL SEMA6B SEPTIN9 SERPINA11 SERPINA12 SERPINA4 SERPINA9 SERPINB8 SERPINH1 SERPINI2 SETMAR SEZ6L SFMBT1 SFTPA2 SFTPD SGSH SHANK1 SIAE SIGLEC1 SIGLEC5 SIGLEC6 SIGLEC7 SIGLEC8 SIGLEC9 SIL1 SIRAL2 SIRPA SLAMF6 SLAMF7 SLAMF8 SLC25A27 SLC39A5 SLITRK6 SMARCAD1 SMARCD1 SMOC1 SMPD1 SMPDL3A SORCS2 SPAG1 SPARCL1 SPINK1 SPINK5 SPINT2 SPINT3 SPON1 SPP1 ST3GAL4 ST6GAL1 STX1B SUN5 SUSD4 TARS2 TASP1 TBC1D17 TCAF2 TCN1 TF TFF2 TFR2 TGFBI TGOLN2 THOP1 THTPA TIE1 TIMD4 TLR1 TLR3 TMC7 TMEM132A TMEM17 TMPRSS15 TNFRSF10B TNFRSF10C TNFRSF1B TNFSF10 TNN TNR TNXB TOP3B TPK1 TPP1 TRIM58 TSPAN8 TTF2 TTR TXNDC15 TYK2 UBN1 UPB1 USP32 USP47 VAC14 VCAM1 VEPH1 VIT VMO1 VNN1 VNN2 VSIG10 VTCN1 VTN VWC2 XRCC1 ZBTB16 ZC3H13
Column: jci-134-181802-s027.xlsx-ST3-genecodeinfo; jci-134-181802-s028.xlsx-Figure_3A-genecodeinfo

Genes (923): A1BG AAMDC AARSD1 ABHD14B ABO ACE ACHE ACP6 ACVRL1 ACY1 ACY3 ACYP1 ADA2 ADAM15 ADAM22 ADAM23 ADAM8 ADAMTS15 ADAMTS8 ADAMTSL4 ADAMTSL5 ADGRB3 ADGRD1 ADGRE1 ADGRE2 ADGRE5 ADH1B ADM AFAP1 AFP AGER AGRN AGRP AGT AHNAK AHNAK2 AHSG AHSP AKR7L ALDH1A1 ALDH3A1 ALPI ALPP AMIGO2 AMN AMPD3 AMY2A AMY2B ANG ANGPTL1 ANGPTL3 ANPEP ANXA2 ANXA4 AOC1 AOC3 APEX1 APOBR APOC1 APOD APOE APOF APOL1 APOM APRT ARG1 ARHGEF10 ARHGEF5 ARNT ARSA ARSB ART3 ASAH1 ASAH2 ASGR2 ASRGL1 ASS1 ATF2 ATRAID ATRN AXL B3GNT7 B4GAT1 BCAM BCAT1 BCHE BLMH BMPER BOLA1 BPIFA2 BPIFB1 BPIFB2 BRSK2 BST1 BST2 BTC BTD BTN3A2 C1QL2 C1QTNF5 C1QTNF9 C1R C1RL C1S C4BPB C7 C8B C9 CA1 CA14 CA4 CA5A CA6 CALCB CAPG CAPS CASP7 CAT CBLIF CBLN4 CCL11 CCL14 CCL15 CCL16 CCL18 CCL2 CCL22 CCL23 CCL24 CCL25 CCL26 CCL7 CCL8 CCN3 CCN4 CCS CD101 CD109 CD14 CD160 CD163 CD164L2 CD177 CD1C CD200R1 CD207 CD209 CD244 CD248 CD27 CD274 CD2AP CD300A CD300C CD300E CD300LF CD300LG CD302 CD33 CD36 CD38 CD4 CD46 CD48 CD55 CD58 CD6 CD7 CD70 CD79B CD80 CD86 CD8A CD93 CDA CDCP1 CDH1 CDH17 CDH23 CDH5 CDH6 CDHR5 CDNF CDON CDSN CEACAM1 CEACAM21 CEACAM5 CEACAM8 CELA3A CELSR2 CEP112 CES1 CES2 CFB CFC1 CFH CFHR2 CFHR4 CFHR5 CFI CGREF1 CHGB CHI3L1 CHIT1 CHL1 CHMP6 CILP CLEC10A CLEC11A CLEC12A CLEC1A CLEC4A CLEC4C CLEC4M CLEC5A CLEC6A CLGN CLMP CLPS CLSTN2 CLSTN3 CLU CLUL1 CNDP1 CNTN1 CNTN2 CNTN3 CNTN4 CNTN5 COCH COL18A1 COL24A1 COL28A1 COL2A1 COL3A1 COLEC12 COMP COMT COQ7 CPA2 CPA4 CPB2 CPE CPM CPOX CPPED1 CPQ CPVL CPXM1 CPXM2 CR1 CREG1 CRELD1 CRELD2 CRH CRHBP CRIPTO CRISP2 CRISP3 CRNN CRTAC1 CRTAM CRYBB2 CRYGD CRYM CSF1R CSF2RB CSF3R CSPG4 CST1 CST5 CTBS CTRC CTRL CTSB CTSD CTSE CTSF CTSH CTSL CTSS CTSV CTSZ CUZD1 CXCL1 CXCL11 CXCL16 CXCL17 CXCL5 CYB5R2 CYTH3 CYTL1 DAPK2 DBH DCBLD2 DCTPP1 DCXR DDAH1 DDC DDR1 DHRS4L2 DKK1 DKK3 DKK4 DKKL1 DLK1 DLL1 DPEP1 DPEP2 DPP7 DPT DRC8 DSC2 DSCAM DTD1 DYNLT1 ECHDC3 ECHS1 ECM1 EDAR EDDM3B EDIL3 EFHD1 EGFL7 EGFLAM EGLN1 EHBP1 ENG ENO2 ENPP5 ENPP6 ENPP7 ENTPD2 ENTPD5 ENTPD6 EPCAM EPHA4 EPPK1 EPS8L2 ERBB2 ERBB4 ERMAP ERN1 ERP44 ESYT2 EXTL1 F11 F12 F13B F3 F7 FAM171B FAM20A FAM3B FAM3D FAP FAS FBLN2 FCAMR FCER2 FCGR2A FCGR2B FCGR3B FCN1 FCN2 FCRL1 FCRL2 FCRL3 FCRL5 FCRL6 FCRLB FETUB FGF2 FGF5 FGFBP2 FGFBP3 FGFR4 FGL1 FLRT2 FLT4 FNDC1 FOLR2 FOLR3 FRZB FUCA1 FUT8 GALNT10 GALNT2 GALNT3 GALNT5 GAMT GAS6 GASK1A GBP4 GC GCNT1 GDF2 GFRA2 GFRAL GGACT GGH GGT1 GGT5 GHR GIMAP7 GLB1 GLIPR1 GLO1 GLRX GM2A GNLY GNPDA2 GP2 GPA33 GPC5 GPD1 GPHA2 GPIHBP1 GPNMB GPR158 GPR37 GRHPR GRIK2 GRN GSR GSTA1 GSTA3 GSTT2B GZMB GZMH HAVCR1 HBQ1 HBZ HDDC2 HDGF HEPACAM2 HGFAC HMCN2 HNMT HPGDS HRC HRG HS3ST3B1 HSBP1 HSD17B14 HSDL2 HSPB1 ICAM1 ICAM2 ICAM3 ICAM5 ICOSLG IDI2 IDO1 IDUA IFI30 IFNAR1 IFNGR2 IFNLR1 IGF2R IGFBP3 IGFBPL1 IGSF21 IL10RB IL12B IL12RB1 IL15RA IL16 IL17RA IL17RB IL18 IL18BP IL18R1 IL19 IL1R2 IL1RAP IL1RN IL22RA1 IL2RA IL31RA IL32 IL33R IL34 IL36R IL4R IL5RA IL6R IL6ST IL7R IMMT INHBC INSL4 IQGAP2 ISM1 ITGA2 ITGB6 ITIH1 ITIH3 ITIH4 ITPA ITPRIP KAZALD1 KDR KEL KHK KIR2DL2 KIR2DL3 KIR2DS4 KIR3DL1 KLB KLK1 KLK10 KLK12 KLK13 KLK14 KLK15 KLK4 KLK7 KLK8 KLKB1 KLRB1 KLRD1 KLRK1 KYAT1 LAIR2 LAMB1 LAMP1 LAYN LBP LCN15 LCP1 LDLR LECT2 LEFTY2 LEPR LGALS3 LGALS3BP LGALS8 LGALS9 LHPP LILRA2 LILRA5 LILRA6 LILRB1 LILRB2 LILRB4 LILRB5 LIPF LPA LPL LPO LRFN2 LRG1 LRIG1 LRP1 LRP11 LRPAP1 LRRC25 LRRC37A2 LRRN1 LSP1 LTA LTBP3 LUZP2 LY6D LY75 LY9 LYPD3 LYPD8 LYZL2 MAMDC2 MAN2B2 MANSC4 MAPKAPK2 MARCO MATN3 MBL2 MCAM MDGA1 MDK MEGF11 MELTF MEP1B MERTK MFAP5 MFGE8 MIA MICALL2 MICB MILR1 MLN MME MMP1 MMP10 MMP12 MMP13 MMP3 MMP8 MMP9 MNDA MOCS2 MOG MRC1 MRI1 MSLN MSMB MSR1 MST1 MTSS2 MUC16 MUC2 MYOC NAAA NADK NAGPA NAPRT NCAM1 NCAM2 NCR1 NCR3LG1 NEO1 NFASC NID1 NID2 NINJ1 NMI NMNAT1 NOTCH1 NOTCH2 NOTCH3 NPC2 NPHS1 NPL NPTX1 NPTX2 NPTXR NPY NRCAM NT5C NT5E NUCB2 NUDT2 OBP2B OCLN OGN OLFM4 ORM1 OSCAR OSMR OXT P4HB PADI4 PAEP PAM PAMR1 PAXX PBLD PCDH12 PCDH17 PCDH9 PCDHB15 PCOLCE PCSK7 PCSK9 PDCD1LG2 PDCD6 PDE5A PDGFRA PDGFRB PDZD2 PEAR1 PECAM1 PECR PENK PEPD PGD PGLYRP2 PGLYRP4 PHYKPL PI16 PI3 PIGR PIK3AP1 PIK3IP1 PILRA PILRB PINLYP PLA2G10 PLA2G1B PLA2G2A PLA2G7 PLAU PLAUR PLB1 PLTP PLXDC2 PLXNB2 PM20D1 PMVK PNLIP PNLIPRP1 PNLIPRP2 PNMA1 PON1 PON2 PON3 PPCDC PPL PPM1F PPP1R14A PRAP1 PRCP PRG3 PRND PROC PROCR PROK1 PRR4 PRRT3 PRSS2 PRSS27 PRSS53 PRTG PRTN3 PSAPL1 PSCA PSTPIP2 PTGDS PTGR1 PTPRB PTPRC PTPRH PTPRM PTS PTX3 PVALB PVR PXDNL PXN PYDC1 PZP QDPR QPCT QSOX1 RAB6A RARRES1 RBKS RBP5 RBP7 REG3G REG4 RELT RETN RGMA RILP RNASE10 RNASE3 RNASEH2A ROBO4 ROR1 RTN4R S100A3 S100A4 S100P SAA4 SAT2 SBSN SCARA5 SCARF1 SCGB1A1 SCGN SCLY SCN4B SCPEP1 SDCCAG8 SDK2 SELE SELL SELPLG SEPTIN9 SERPINA11 SERPINA12 SERPINA4 SERPINA5 SERPINA9 SERPINB8 SERPIND1 SERPINH1 SERPINI1 SERPINI2 SETMAR SEZ6L SEZ6L2 SFTPA1 SFTPA2 SFTPD SGSH SH3BP1 SHISA5 SIAE SIGLEC1 SIGLEC10 SIGLEC5 SIGLEC6 SIGLEC7 SIGLEC8 SIGLEC9 SIL1 SIRPA SLAMF6 SLAMF7 SLAMF8 SLC39A5 SLITRK6 SLURP1 SMOC1 SMOC2 SMPD1 SMPDL3A SNAP25 SNCG SNX15 SORCS2 SORD SORT1 SPAG1 SPARCL1 SPESP1 SPINK1 SPINK2 SPINK5 SPINK6 SPINT1 SPINT3 SPOCK1 SPON1 SPP1 SPRR3 SSC4D SSC5D SUMF2 SUSD2 SUSD4 SUSD5 SWAP70 TACSTD2 TAFA5 TBC1D17 TCL1A TCN1 TCN2 TCOF1 TCTN3 TDRKH TEK TF TFF2 TFPI2 TGFBI TGOLN2 THBS2 THOP1 THTPA THY1 TIE1 TIMD4 TLR1 TLR3 TMEM132A TMPRSS15 TMPRSS5 TNC TNFAIP2 TNFRSF10A TNFRSF10B TNFRSF10C TNFRSF19 TNFRSF1B TNFSF10 TNFSF13 TNN TNR TNXB TOMM20 TOP1 TOR1AIP1 TP53I3 TPK1 TPMT TPP1 TPSAB1 TREH TRIM58 TSPAN8 TTF2 TTR TXNDC15 TYRO3 ULBP2 UMOD UPB1 UROD VASN VCAM1 VCAN VEGFA VIT VMO1 VNN1 VNN2 VSIG10 VSIR VTCN1 VWC2 WASF1 WFDC1 WFDC12 WFIKKN1 WFIKKN2 XCL1 ZBTB16 ZP3
Column: jci-134-181802-s027.xlsx-ST3-Assay

Genes (551): A1BG ABCA8 ABCB1 ABO ACP6 ACVRL1 ACY3 ADA2 ADAM15 ADAM8 ADAMTS15 ADAMTS8 ADAMTSL5 ADGRB3 ADGRD1 ADGRE5 ADGRL2 ADH1B AFAP1 AGER AGT AHNAK AHNAK2 AHSG AKNA ALDH1A1 ALDH3A1 AMPD3 ANXA2 AOC3 APEX1 APOBR APOE APOF APOM APRT ARHGEF5 ARSA ART3 ASAH2 ASRGL1 ASS1 ATG13 ATN1 ATRAID ATRIP AXL B3GNT7 B4GALNT2 BACE2 BEGAIN BOLA1 BPIFA2 BPIFB4 BRSK2 BST1 BTC BTD BTN3A2 C1S C8A C9 CA5A CA6 CABIN1 CAPG CAPS CARMIL1 CASP7 CAT CBLN4 CCL11 CCL16 CCL18 CCL25 CCN3 CCN4 CD101 CD109 CD14 CD163L1 CD164L2 CD1C CD207 CD244 CD248 CD2AP CD300LB CD300LF CD320 CD33 CD36 CD38 CD4 CD48 CD58 CD6 CD7 CD80 CD86 CD8A CDA CDC14B CDCP1 CDH17 CDH23 CDHR5 CDON CDSN CEACAM21 CEACAM5 CENPP CEP112 CES1 CFH CFHR2 CFHR5 CHDH CHGB CHI3L1 CHL1 CHMP6 CHPT1 CILP CLEC12A CLEC1A CLGN CLMP CLSTN3 CLU CNDP1 CNTN2 CNTN4 CNTN5 COL18A1 COL23A1 COL24A1 COL28A1 COL3A1 COL6A1 COLEC11 COLEC12 COMT CPA2 CPA4 CPE CPM CPOX CPQ CPXM1 CPXM2 CR1 CRELD1 CRELD2 CRISP3 CRTAC1 CSF1R CSF2RB CSF3R CSPG4 CST1 CTBS CTCF CTRC CTRL CTSB CTSL CTSS CTSZ CXCL5 CYB5R2 CYTL1 DAPK2 DCBLD2 DCTPP1 DCXR DDC DDO DPEP1 DPP7 DRC8 ECHS1 EDAR EDDM3B EDIL3 EFHD1 EGFL7 EGFLAM EGLN1 EHBP1L1 EMC3 ENPP6 ENPP7 ENTPD5 EPPK1 ERN1 ESYT2 F11 F13B FAM234A FAM3B FAM3D FAS FBLN2 FCER2 FCGR2A FCMR FCRL2 FCRL3 FCRL6 FETUB FGF2 FGF5 FGFBP3 FGFR4 FGL1 FLRT2 FLT4 FRZB FUCA1 FUCA2 FUOM FUT2 FUT6 FUT9 FXR2 GAL3ST2 GALNT10 GALNT3 GALNT5 GAMT GAPDHS GAS6 GASK1A GBP4 GC GCNT1 GGT1 GGT5 GHR GIMAP7 GLIPR1 GLO1 GM2A GNPTAB GPC5 GPNMB GPR158 GRHPR GSR GZMH HAVCR1 HDDC2 HGFAC HLA-B HMCN2 HNMT HRC HRG HS3ST3B1 HSD17B14 ICAM1 ICAM5 IDI2 IDO1 IDUA IFNAR1 IFNGR2 IFNLR1 IGF2R IGFBP3 IGSF21 IL12RB1 IL15RA IL16 IL17RA IL18BP IL18R1 IL19 IL1R2 IL1RAP IL22RA1 IL2RA IL31RA IL32 IL33R IL34 IL36B IL36R IL4R IL6R IL7R IMMT IQGAP2 ITGA2 ITGB6 ITIH2 ITIH4 ITPA KAZALD1 KEL KHK KIF1B KIF24 KIR3DL2 KLK14 KLKB1 LAMB4 LAYN LBP LCN15 LCP1 LEPR LGALS3 LGALS3BP LHFPL5 LHPP LILRA2 LILRA5 LILRB2 LILRB4 LILRB5 LIPF LPL LRFN5 LRIG1 LRPAP1 LRRC37A2 LST1 LUZP2 LY6D LYPD3 LYZL2 LZIC MAN2B2 MANSC4 MARCO MATN3 MBL2 MDGA1 MEGF11 MELTF MEP1B MERTK METTL25B MFAP5 MICALL2 MILR1 MLH3 MMP10 MMP12 MMP13 MMP3 MMP9 MMRN2 MOG MRC1 MRI1 MRPL58 MS4A14 MSLN MST1 MYOC NAAA NCAM1 NCAM2 NCAPD2 NELFE NEO1 NFASC NID1 NID2 NOTCH2 NOTCH3 NPHS1 NPL NPTXR NRCAM NUCB2 OLFM4 OSCAR OSMR P4HB PADI4 PAM PAMR1 PAXX PBLD PCDH9 PCDHB14 PCED1B PCSK9 PDGFRB PDZD2 PECR PFN4 PGAP3 PGAP6 PGLYRP2 PGLYRP4 PI16 PI3 PIGR PIK3AP1 PIK3IP1 PILRA PLA2G1B PLAUR PLB1 PLXNB2 PM20D1 PNLIPRP1 PON1 PON2 PON3 PPP2R5B PRCP PRG3 PRKAR1A PROCR PROK1 PRTN3 PSAPL1 PSPH PSTPIP2 PTPRB PTPRC PXDNL PXN PZP QPCT RAB40C RALGPS2 RARRES1 RBM43 REG3G RELT RETN RGMA RHBDD1 RHBDL2 RILP ROR1 RPS9 S100P S100Z SAC3D1 SAMD11 SBF2 SCAP SCARA5 SCARF1 SCGB1A1 SCLY SCN4A SCN4B SCPEP1 SDK2 SELL SEMA6B SERPINA12 SERPINA9 SERPINB8 SERPINH1 SERPINI2 SEZ6L SFTPA2 SFTPD SGSH SHANK1 SIAE SIGLEC6 SIGLEC7 SIGLEC8 SIGLEC9 SIL1 SIRPA SLAMF6 SLAMF7 SLAMF8 SLC25A27 SLC39A5 SLITRK6 SMARCAD1 SMARCD1 SMOC1 SMPD1 SMPDL3A SORCS2 SPAG1 SPARCL1 SPINK1 SPINT2 SPINT3 SPON1 ST3GAL4 ST6GAL1 STX1B SUN5 SUSD4 TARS2 TASP1 TBC1D17 TCN1 TF TFF2 TFR2 TGFBI THTPA TIE1 TIMD4 TLR1 TLR3 TMC7 TMEM132A TMEM17 TMPRSS15 TNFRSF10B TNFRSF1B TNFSF10 TNN TNR TNXB TOP3B TPK1 TPP1 TRIM58 TSPAN8 TTF2 TTR TXNDC15 TXNL4B TYK2 UBN1 UMOD UPB1 USP32 USP47 VAC14 VCAM1 VEPH1 VIT VMO1 VNN1 VNN2 VSIG10 VTCN1 VWC2 WFIKKN2 YIPF7 ZC3H13
Column: jci-134-181802-s027.xlsx-ST3-Genecode_Comprehensive_Info

Genes (55): ACP6 ADGRL2 BOLA1 C8A CA6 CD101 CD164L2 CD244 CD48 CD58 CDA COL24A1 CSF3R CTBS CTRC CTSS DPT FCGR2A FCRL2 FCRL3 FCRL6 FUCA1 GBP4 IFNLR1 IGSF21 IL22RA1 IL6R KIF1B LEPR LZIC METTL25B MYOC NOTCH2 NPL OAZ3 PADI4 PCSK9 PGLYRP4 PROK1 RALGPS2 RHBDL2 ROR1 SAMD11 SELL SLAMF6 SLAMF7 SLAMF8 TARS2 TIE1 TNFRSF1B TNN TNR TTF2 VCAM1 VTCN1
Column: jci-134-181802-s027.xlsx-ST3-RefSeq_Info

Genes (917): A1BG AAMDC AARSD1 ABHD14B ABO ACE ACHE ACP6 ACVRL1 ACY1 ACY3 ACYP1 ADA2 ADAM15 ADAM22 ADAM23 ADAM8 ADAMTS15 ADAMTS8 ADAMTSL4 ADAMTSL5 ADGRB3 ADGRD1 ADGRE1 ADGRE2 ADGRE5 ADH1B ADM AFAP1 AGER AGRN AGRP AGT AHNAK AHNAK2 AHSG AHSP AKR7L ALDH1A1 ALDH3A1 ALPI ALPP AMIGO2 AMN AMPD3 AMY2A AMY2B ANG ANGPTL1 ANGPTL3 ANPEP ANXA2 ANXA4 AOC1 AOC3 APEX1 APOBR APOC1 APOD APOE APOF APOL1 APOM APRT ARG1 ARHGEF10 ARHGEF5 ARNT ARSA ARSB ART3 ASAH1 ASAH2 ASGR2 ASRGL1 ASS1 ATF2 ATRAID ATRN AXL B3GNT7 B4GAT1 BCAM BCAT1 BCHE BLMH BMPER BOLA1 BPIFA2 BPIFB1 BPIFB2 BRSK2 BST1 BST2 BTC BTD BTN3A2 C1QL2 C1QTNF5 C1QTNF9 C1R C1RL C1S C4BPB C7 C8B C9 CA1 CA14 CA4 CA5A CA6 CALCB CAPG CAPS CASP7 CAT CBLIF CBLN4 CCL11 CCL14 CCL15 CCL16 CCL18 CCL22 CCL23 CCL24 CCL25 CCL26 CCL8 CCN3 CCN4 CCS CD101 CD109 CD14 CD160 CD163 CD164L2 CD177 CD1C CD200R1 CD207 CD209 CD244 CD248 CD27 CD274 CD2AP CD300A CD300C CD300E CD300LF CD300LG CD302 CD33 CD36 CD38 CD4 CD46 CD48 CD55 CD58 CD6 CD7 CD70 CD79B CD80 CD86 CD8A CD93 CDA CDCP1 CDH1 CDH17 CDH23 CDH5 CDH6 CDHR5 CDNF CDON CDSN CEACAM1 CEACAM21 CEACAM5 CEACAM8 CELA3A CELSR2 CEP112 CES1 CES2 CFB CFC1 CFH CFHR2 CFHR4 CFHR5 CFI CGREF1 CHGB CHI3L1 CHIT1 CHL1 CHMP6 CILP CLEC10A CLEC11A CLEC12A CLEC1A CLEC4A CLEC4C CLEC4M CLEC5A CLEC6A CLGN CLMP CLPS CLSTN2 CLSTN3 CLU CLUL1 CNDP1 CNTN1 CNTN2 CNTN3 CNTN4 CNTN5 COCH COL18A1 COL24A1 COL28A1 COL2A1 COL3A1 COLEC12 COMP COMT COQ7 CPA2 CPA4 CPB2 CPE CPM CPOX CPPED1 CPQ CPVL CPXM1 CPXM2 CR1 CREG1 CRELD1 CRELD2 CRH CRHBP CRIPTO CRISP2 CRISP3 CRNN CRTAC1 CRTAM CRYBB2 CRYGD CRYM CSF1R CSF2RB CSF3R CSPG4 CST1 CST5 CTBS CTRC CTRL CTSB CTSD CTSE CTSF CTSH CTSL CTSS CTSV CTSZ CUZD1 CXCL1 CXCL11 CXCL16 CXCL17 CXCL5 CYB5R2 CYTL1 DAPK2 DBH DCBLD2 DCTPP1 DCXR DDAH1 DDC DDR1 DHRS4L2 DKK1 DKK3 DKK4 DKKL1 DLK1 DLL1 DPEP1 DPEP2 DPP7 DPT DRC8 DSC2 DSCAM DTD1 DYNLT1 ECHDC3 ECHS1 ECM1 EDAR EDDM3B EDIL3 EFHD1 EGFL7 EGFLAM EGLN1 EHBP1 ENG ENO2 ENPP5 ENPP6 ENPP7 ENTPD2 ENTPD5 ENTPD6 EPCAM EPHA4 EPPK1 EPS8L2 ERBB2 ERBB4 ERMAP ERN1 ERP44 ESYT2 EXTL1 F11 F12 F13B F3 F7 FAM171B FAM20A FAM3B FAM3D FAP FAS FBLN2 FCAMR FCER2 FCGR2A FCGR2B FCGR3B FCN1 FCN2 FCRL1 FCRL2 FCRL3 FCRL5 FCRL6 FCRLB FETUB FGF2 FGF5 FGFBP2 FGFBP3 FGFR4 FGL1 FLRT2 FLT4 FNDC1 FOLR2 FOLR3 FRZB FUCA1 FUT8 GALNT10 GALNT2 GALNT3 GALNT5 GAMT GAS6 GASK1A GBP4 GC GCNT1 GDF2 GFRA2 GFRAL GGACT GGH GGT1 GGT5 GHR GIMAP7 GLB1 GLIPR1 GLO1 GLRX GM2A GNLY GNPDA2 GP2 GPA33 GPC5 GPD1 GPHA2 GPIHBP1 GPNMB GPR158 GPR37 GRHPR GRIK2 GRN GSR GSTA1 GSTA3 GSTT2B GZMB GZMH HAVCR1 HBQ1 HBZ HDDC2 HDGF HEPACAM2 HGFAC HMCN2 HNMT HPGDS HRC HRG HS3ST3B1 HSBP1 HSD17B14 HSDL2 HSPB1 ICAM1 ICAM2 ICAM3 ICAM5 ICOSLG IDI2 IDO1 IDUA IFI30 IFNAR1 IFNGR2 IFNLR1 IGF2R IGFBP3 IGFBPL1 IGSF21 IL10RB IL12B IL12RB1 IL15RA IL16 IL17RA IL17RB IL18 IL18BP IL18R1 IL19 IL1R2 IL1RAP IL1RN IL22RA1 IL2RA IL31RA IL32 IL33R IL34 IL36R IL4R IL5RA IL6R IL6ST IL7R IMMT INHBC INSL4 IQGAP2 ISM1 ITGA2 ITGAL ITGB6 ITIH1 ITIH3 ITIH4 ITPA ITPRIP KAZALD1 KDR KEL KHK KIR2DL2 KIR2DL3 KIR2DS4 KIR3DL1 KLB KLK1 KLK10 KLK12 KLK13 KLK14 KLK15 KLK4 KLK7 KLK8 KLKB1 KLRB1 KLRD1 KLRK1 KYAT1 LAIR2 LAMB1 LAMP1 LAYN LBP LCN15 LCP1 LDLR LECT2 LEFTY2 LEPR LGALS3 LGALS3BP LGALS8 LGALS9 LHPP LILRA2 LILRA5 LILRA6 LILRB1 LILRB2 LILRB4 LILRB5 LIPF LPA LPL LPO LRFN2 LRG1 LRIG1 LRP1 LRP11 LRPAP1 LRRC25 LRRC37A2 LRRN1 LSP1 LTA LTBP3 LUZP2 LY6D LY75 LY9 LYPD3 LYPD8 LYZL2 MAMDC2 MAN2B2 MANSC4 MAPKAPK2 MARCO MATN3 MBL2 MCAM MDGA1 MDK MEGF11 MELTF MEP1B MERTK MFAP5 MFGE8 MIA MICALL2 MILR1 MLN MME MMP1 MMP10 MMP12 MMP13 MMP3 MMP8 MMP9 MOCS2 MOG MRC1 MRI1 MSLN MSMB MSR1 MST1 MTSS2 MUC16 MUC2 MYOC NAAA NADK NAGPA NAPRT NCAM1 NCAM2 NCR1 NCR3LG1 NEO1 NFASC NID1 NID2 NINJ1 NMI NMNAT1 NOTCH1 NOTCH2 NOTCH3 NPC2 NPHS1 NPL NPTX1 NPTX2 NPTXR NPY NRCAM NT5C NT5E NUCB2 NUDT2 OBP2B OCLN OGN OLFM4 ORM1 OSCAR OSMR OXT P4HB PADI4 PAEP PAM PAMR1 PAXX PBLD PCDH12 PCDH17 PCDH9 PCDHB15 PCOLCE PCSK7 PCSK9 PDCD1LG2 PDCD6 PDE5A PDGFRA PDGFRB PDZD2 PEAR1 PECAM1 PECR PENK PEPD PER3 PGD PGLYRP2 PGLYRP4 PHYKPL PI16 PI3 PIGR PIK3AP1 PIK3IP1 PILRA PILRB PINLYP PLA2G10 PLA2G1B PLA2G2A PLA2G7 PLAU PLAUR PLB1 PLTP PLXDC2 PLXNB2 PM20D1 PMVK PNLIP PNLIPRP1 PNLIPRP2 PNMA1 PON1 PON2 PON3 PPCDC PPL PPM1F PPP1R14A PRAP1 PRCP PRG3 PRND PROC PROCR PROK1 PRR4 PRRT3 PRSS2 PRSS27 PRSS53 PRTG PRTN3 PSAPL1 PSCA PSTPIP2 PTGDS PTGR1 PTPRB PTPRC PTPRH PTPRM PTS PTX3 PVALB PVR PXDNL PXN PYDC1 PZP QDPR QPCT QSOX1 RAB6A RARRES1 RBKS RBP5 RBP7 REG3G REG4 RELT RETN RGMA RILP RNASE10 RNASE3 RNASEH2A ROBO4 ROR1 RTN4R S100A3 S100A4 S100P SAA4 SAT2 SBSN SCARA5 SCARF1 SCGB1A1 SCGN SCLY SCN4B SCPEP1 SDCCAG8 SDK2 SELE SELL SELPLG SERPINA11 SERPINA12 SERPINA4 SERPINA5 SERPINA9 SERPINB8 SERPIND1 SERPINH1 SERPINI1 SERPINI2 SETMAR SEZ6L SEZ6L2 SFTPA1 SFTPA2 SFTPD SGSH SH3BP1 SHISA5 SIAE SIGLEC1 SIGLEC10 SIGLEC5 SIGLEC6 SIGLEC7 SIGLEC8 SIGLEC9 SIL1 SIRPA SLAMF6 SLAMF7 SLAMF8 SLC39A5 SLITRK6 SLURP1 SMOC1 SMOC2 SMPD1 SMPDL3A SNAP25 SNCG SNX15 SORCS2 SORD SORT1 SPAG1 SPARCL1 SPESP1 SPINK1 SPINK2 SPINK5 SPINK6 SPINT1 SPINT3 SPOCK1 SPON1 SPP1 SPRR3 SSC4D SSC5D SUMF2 SUSD2 SUSD4 SUSD5 SWAP70 TACSTD2 TAFA5 TBC1D17 TCL1A TCN1 TCN2 TCOF1 TCTN3 TDRKH TEK TF TFF2 TFPI2 TGFBI TGOLN2 THBS2 THOP1 THTPA THY1 TIE1 TIMD4 TLR1 TLR3 TMEM132A TMPRSS15 TMPRSS5 TNC TNFAIP2 TNFRSF10A TNFRSF10B TNFRSF10C TNFRSF19 TNFRSF1B TNFSF10 TNFSF13 TNN TNR TNXB TOP1 TOR1AIP1 TP53I3 TPK1 TPMT TPP1 TPSAB1 TREH TRIM58 TSPAN8 TTF2 TTR TXNDC15 TYRO3 ULBP2 UMOD UPB1 UROD VASN VCAM1 VCAN VEGFA VIT VMO1 VNN1 VNN2 VSIG10 VSIR VTCN1 VWC2 WASF1 WFDC1 WFDC12 WFIKKN1 WFIKKN2 XCL1 ZBTB16 ZP3
Column: jci-134-181802-s027.xlsx-ST4-Assay

Genes (422): A1BG AAMDC ABCA8 ABHD14B ABO ACVRL1 ADA2 ADAM22 ADAM8 ADAMTS15 ADAMTS8 ADAMTSL5 ADGRB3 ADGRD1 ADGRE5 ADH1B AFAP1 AGRN AGT AHNAK2 AHSG AKNA ALDH3A1 ALPG AMN ANPEP ANXA4 AOC3 APEX1 APOC1 APOE APOF APOH APRT ARHGEF10 ARHGEF5 ARSA ART3 ASAH2 ASGR2 ASS1 ATN1 ATRAID ATRN B3GNT7 BABAM2 BCAT1 BCO2 BLMH BPIFA2 BPIFB4 BSN BTC BTD C1QTNF9 C1RL C1S CA5A CA6 CABIN1 CACNA1H CAPG CAPS CARMIL1 CASP7 CCDC127 CCL11 CCL15 CCL16 CCL25 CCL8 CCN3 CCN4 CD109 CD163L1 CD200R1 CD207 CD27 CD300C CD300LG CD320 CD36 CD38 CD4 CD7 CD80 CD86 CD8A CD93 CDCP1 CDH13 CDH17 CDHR5 CDON CEACAM21 CEACAM5 CEACAM6 CEP112 CFI CHDH CHGB CHMP6 CILP CLEC4A CLGN CLMP CLPSL1 CLSTN3 CNDP1 CNTN4 CNTN5 COL18A1 COL28A1 COL6A1 COLEC11 COLEC12 COMP COMT CPA2 CPA4 CPB2 CPE CPM CPOX CPQ CPVL CPXM2 CRELD2 CRTAM CSF1R CSF2RB CSPG4 CST1 CST5 CTRC CTSH CTSZ CUL4A CXCL5 CYTL1 DAPK2 DCBLD2 DCXR DDC DDO DHRS4 DLGAP5 DPEP1 DRC8 DTD1 DYNC2I1 ECHS1 EDDM3B EFHD1 EGFL7 EGLN1 EMC3 ENG ENPP5 ENPP7 ENTPD2 ENTPD5 ENTPD6 EPPK1 ERBB2 F11 F12 FAM234A FAM3D FAS FBLN2 FCER2 FCN2 FETUB FGF2 FGFBP3 FGFR4 FLRT2 FLT4 FOLR2 FOLR3 FUCA2 FUT6 FUT9 FXR2 GAL3ST2 GALNT10 GAMT GAS6 GASK1A GC GGACT GGT1 GGT5 GIMAP7 GLIPR1 GLO1 GM2A GPC5 GPNMB GPR158 GUF1 GZMH HAVCR1 HBQ1 HDDC2 HGFAC HMCN2 HP HRG HS3ST3B1 HSDL2 ICAM1 ICAM5 IFI30 IGF2R IGFBP3 IL12RB1 IL15RA IL16 IL17RA IL18BP IL1RAP IL2RA IL34 IL38 IL5RA IMMT INHBC ITIH1 ITIH2 ITIH4 ITPA KAZALD1 KDR KHK KLB KLK10 KLK12 KLK14 KLK7 KLK8 KLKB1 KNG1 KYAT1 LAIR2 LAMB4 LAYN LBP LCN15 LCP1 LGALS8 LGALS9 LHPP LILRA2 LILRA5 LILRB2 LILRB4 LILRB5 LIPE LIPF LPA LRFN5 LRIG1 LRPAP1 LRRC2 LYPD3 LYZL2 MAN1B1 MAN2B2 MANSC4 MATN3 MBL2 MCAM MEGF11 MELTF MEP1B MFAP5 MFGE8 MICALL2 MLH3 MLN MMP10 MMP13 MMP3 MMP8 MMP9 MOG MRC1 MUC2 NAAA NAPRT NCAM1 NCF4 NCR1 NID2 NOTCH3 NOX5 NPHS1 NRCAM NT5C OSCAR P4HB PAXX PCDH12 PCDH9 PCDHB14 PCED1B PCMT1 PCOLCE PCSK7 PDGFRA PDGFRB PECR PEPD PER3 PGAP6 PGD PGLYRP2 PI16 PIK3AP1 PIK3IP1 PILRA PLAUR PLB1 PLXNB2 PNLIPRP1 PNLIPRP2 PNMA1 PON2 PON3 PPM1F PRCP PRKAR1A PRRT3 PRTG PSPH PSTPIP2 PTPRB PTPRH PZP QPCT RELT RGMA RHBDD1 RILP RNASE10 RNASEH2A RPTOR SCAMP5 SCAP SCARF1 SCN4B SDCCAG8 SDK2 SEMA6B SERPINA11 SERPINA12 SERPINA4 SERPINB8 SERPINH1 SEZ6L SFTPA2 SFTPD SGSH SHANK1 SHISA5 SIAE SIGLEC1 SIGLEC5 SIGLEC6 SIGLEC7 SIGLEC8 SIGLEC9 SIL1 SIRPA SLC25A27 SLC39A5 SLITRK6 SMARCAD1 SMARCD1 SMOC1 SMPDL3A SORCS2 SPAG1 SPARCL1 SPINK1 SPINK5 SPP1 ST3GAL4 ST6GAL1 SUMF1 SUN5 TASP1 TCAF2 TCN2 TCTN3 TGOLN2 THOP1 THTPA TLR1 TLR3 TMEM17 TMPRSS5 TNFAIP2 TNFRSF19 TNFRSF1B TRIM58 TSPAN8 TTR UPB1 USP2 VAC14 VIT VMO1 VNN1 VPS13B VTN VWC2 WFDC1 XRCC1 ZBTB16
Column: jci-134-181802-s027.xlsx-ST4-SNP_GeneSymbol_All

Genes (878): A1BG AAMDC AARSD1 ABHD14B ABO ACE ACHE ACP6 ACVRL1 ACY1 ACY3 ADA2 ADAM15 ADAM22 ADAM23 ADAM8 ADAMTS15 ADAMTS8 ADAMTSL5 ADGRB3 ADGRD1 ADGRE1 ADGRE2 ADGRE5 ADH1B ADM AFAP1 AFP AGER AGRN AGRP AGT AHNAK AHNAK2 AHSG AHSP AKR7L ALDH1A1 ALDH3A1 ALPI ALPP AMIGO2 AMN AMPD3 AMY2A AMY2B ANG ANGPTL3 ANPEP ANXA4 AOC1 AOC3 APEX1 APOBR APOC1 APOD APOE APOF APOL1 APOM APRT ARG1 ARHGEF10 ARHGEF5 ARNT ARSA ARSB ART3 ASAH1 ASAH2 ASGR2 ASRGL1 ASS1 ATF2 ATRAID ATRN B3GNT7 B4GAT1 BCAM BCAT1 BCHE BLMH BOLA1 BPIFA2 BPIFB1 BPIFB2 BRSK2 BST1 BST2 BTC BTD BTN3A2 C1QTNF5 C1QTNF9 C1R C1RL C1S C4BPB C7 C8B C9 CA1 CA14 CA4 CA5A CA6 CALCB CAPG CASP7 CAT CBLIF CBLN4 CCL11 CCL14 CCL15 CCL16 CCL18 CCL22 CCL23 CCL24 CCL25 CCL8 CCN3 CCN4 CCS CD101 CD109 CD14 CD160 CD163 CD164L2 CD177 CD1C CD200R1 CD207 CD209 CD244 CD248 CD27 CD274 CD2AP CD300A CD300C CD300E CD300LF CD300LG CD302 CD33 CD36 CD38 CD4 CD46 CD48 CD55 CD58 CD6 CD7 CD70 CD79B CD80 CD86 CD8A CD93 CDA CDCP1 CDH1 CDH17 CDH23 CDH5 CDH6 CDHR5 CDNF CDON CDSN CEACAM1 CEACAM21 CEACAM5 CEACAM8 CELA3A CELSR2 CEP112 CES1 CES2 CFB CFC1 CFH CFHR2 CFHR4 CFHR5 CFI CGREF1 CHGB CHI3L1 CHIT1 CHL1 CHMP6 CILP CLEC10A CLEC11A CLEC12A CLEC1A CLEC4A CLEC4C CLEC4M CLEC5A CLEC6A CLGN CLMP CLPS CLSTN2 CLSTN3 CLU CLUL1 CNDP1 CNTN1 CNTN2 CNTN3 CNTN4 CNTN5 COCH COL18A1 COL24A1 COL28A1 COL2A1 COL3A1 COLEC12 COMT COQ7 CPA2 CPA4 CPB2 CPE CPM CPOX CPPED1 CPQ CPVL CPXM1 CPXM2 CR1 CREG1 CRELD1 CRELD2 CRH CRHBP CRIPTO CRISP2 CRISP3 CRNN CRTAC1 CRTAM CRYBB2 CRYGD CSF1R CSF2RB CSF3R CSPG4 CST1 CST5 CTBS CTRC CTRL CTSB CTSD CTSE CTSF CTSL CTSS CTSZ CUZD1 CXCL1 CXCL11 CXCL16 CXCL17 CXCL5 CYB5R2 CYTH3 CYTL1 DAPK2 DBH DCTPP1 DCXR DDAH1 DDC DDR1 DHRS4L2 DKK1 DKK4 DKKL1 DLK1 DLL1 DPEP1 DPEP2 DPP7 DPT DSCAM DTD1 DYNLT1 ECHDC3 ECHS1 ECM1 EDAR EDDM3B EDIL3 EFHD1 EGFL7 EGFLAM EGLN1 EHBP1 ENG ENO2 ENPP5 ENPP6 ENPP7 ENTPD2 ENTPD5 ENTPD6 EPCAM EPHA4 EPPK1 EPS8L2 ERBB2 ERBB4 ERMAP ERN1 ERP44 ESYT2 EXTL1 F11 F12 F13B F3 F7 FAM171B FAM20A FAM3B FAM3D FAS FBLN2 FCAMR FCER2 FCGR2A FCGR2B FCGR3B FCN1 FCN2 FCRL1 FCRL2 FCRL3 FCRL5 FCRL6 FCRLB FETUB FGF2 FGF5 FGFBP2 FGFBP3 FGFR4 FGL1 FLRT2 FLT4 FNDC1 FOLR2 FOLR3 FRZB FUCA1 FUT8 GALNT10 GALNT2 GALNT3 GALNT5 GAMT GAS6 GASK1A GBP4 GC GCNT1 GFRA2 GFRAL GGACT GGH GGT1 GGT5 GHR GIMAP7 GLB1 GLIPR1 GLO1 GLRX GM2A GNLY GNPDA2 GP2 GPA33 GPC5 GPD1 GPHA2 GPIHBP1 GPNMB GPR158 GPR37 GRHPR GRIK2 GRN GSR GSTA1 GSTA3 GSTT2B GZMB GZMH HBQ1 HBZ HDDC2 HDGF HEPACAM2 HGFAC HMCN2 HNMT HPGDS HRC HRG HS3ST3B1 HSBP1 HSD17B14 HSDL2 HSPB1 ICAM1 ICAM2 ICAM3 ICAM5 ICOSLG IDI2 IDO1 IDUA IFI30 IFNGR2 IFNLR1 IGF2R IGFBP3 IGFBPL1 IGSF21 IL10RB IL12B IL12RB1 IL15RA IL16 IL17RA IL17RB IL18 IL18BP IL18R1 IL19 IL1R2 IL1RAP IL1RN IL22RA1 IL2RA IL31RA IL32 IL33R IL34 IL36R IL4R IL5RA IL6R IL6ST IL7R IMMT INHBC INSL4 IQGAP2 ISM1 ITGA2 ITGAL ITGB6 ITIH1 ITIH3 ITIH4 ITPA ITPRIP KAZALD1 KDR KEL KHK KIR2DL2 KIR2DL3 KIR2DS4 KIR3DL1 KLB KLK1 KLK10 KLK12 KLK13 KLK14 KLK15 KLK4 KLK7 KLK8 KLKB1 KLRD1 KLRK1 KYAT1 LAIR2 LAMB1 LAMP1 LAYN LBP LCN15 LCP1 LDLR LECT2 LEFTY2 LEPR LGALS3 LGALS3BP LGALS8 LGALS9 LHPP LILRA2 LILRA5 LILRA6 LILRB2 LILRB4 LILRB5 LIPF LPA LPL LPO LRFN2 LRG1 LRIG1 LRP1 LRP11 LRPAP1 LRRC25 LRRC37A2 LRRN1 LSP1 LTA LTBP3 LY6D LY75 LY9 LYPD3 LYZL2 MAMDC2 MAN2B2 MANSC4 MAPKAPK2 MARCO MATN3 MBL2 MCAM MDGA1 MDK MEGF11 MELTF MEP1B MERTK MFAP5 MFGE8 MIA MICALL2 MILR1 MLN MME MMP1 MMP10 MMP12 MMP13 MMP3 MMP8 MMP9 MOCS2 MOG MRC1 MRI1 MSLN MSMB MSR1 MST1 MTSS2 MUC16 MUC2 MYOC NAAA NADK NAGPA NAPRT NCAM1 NCAM2 NCR1 NCR3LG1 NEO1 NFASC NID1 NID2 NINJ1 NMI NMNAT1 NOTCH1 NOTCH2 NOTCH3 NPC2 NPHS1 NPL NPTX1 NPTX2 NPTXR NPY NRCAM NT5C NT5E NUCB2 NUDT2 OBP2B OGN OLFM4 OSCAR OSMR OXT P4HB PADI4 PAEP PAM PAMR1 PAXX PBLD PCDH17 PCDH9 PCDHB15 PCOLCE PCSK7 PCSK9 PDCD1LG2 PDCD6 PDGFRA PDGFRB PDZD2 PEAR1 PECAM1 PECR PENK PEPD PGD PGLYRP2 PGLYRP4 PI16 PI3 PIGR PIK3AP1 PIK3IP1 PILRA PILRB PINLYP PLA2G10 PLA2G1B PLA2G2A PLA2G7 PLAU PLAUR PLB1 PLTP PLXDC2 PLXNB2 PM20D1 PMVK PNLIP PNLIPRP1 PNLIPRP2 PNMA1 PON1 PON2 PON3 PPCDC PPL PPM1F PRAP1 PRCP PRG3 PRND PROC PROCR PROK1 PRR4 PRRT3 PRSS2 PRSS27 PRSS53 PRTG PRTN3 PSCA PSTPIP2 PTGDS PTGR1 PTPRB PTPRC PTPRH PTPRM PTS PTX3 PVALB PVR PXDNL PXN PYDC1 PZP QDPR QPCT QSOX1 RAB6A RARRES1 RBKS RBP5 RBP7 REG3G REG4 RELT RETN RGMA RILP RNASE10 RNASE3 RNASEH2A ROBO4 ROR1 RTN4R S100A3 S100A4 S100P SAA4 SAT2 SBSN SCARA5 SCARF1 SCGB1A1 SCGN SCN4B SDCCAG8 SDK2 SELE SELL SELPLG SERPINA11 SERPINA12 SERPINA4 SERPINA5 SERPINA9 SERPINB8 SERPIND1 SERPINH1 SERPINI1 SERPINI2 SEZ6L SEZ6L2 SFTPA2 SFTPD SGSH SH3BP1 SHISA5 SIAE SIGLEC1 SIGLEC10 SIGLEC5 SIGLEC6 SIGLEC7 SIGLEC8 SIGLEC9 SIL1 SIRPA SLAMF6 SLAMF7 SLAMF8 SLC39A5 SLITRK6 SLURP1 SMOC1 SMOC2 SMPD1 SMPDL3A SNAP25 SNCG SNX15 SORCS2 SORD SORT1 SPAG1 SPARCL1 SPESP1 SPINK1 SPINK2 SPINK5 SPINK6 SPINT1 SPINT3 SPOCK1 SPON1 SPP1 SPRR3 SSC4D SSC5D SUMF2 SUSD2 SUSD4 SUSD5 TACSTD2 TAFA5 TBC1D17 TCL1A TCN1 TCN2 TCOF1 TCTN3 TDRKH TEK TF TFF2 TGFBI TGOLN2 THBS2 THOP1 THTPA THY1 TIE1 TLR1 TLR3 TMEM132A TMPRSS15 TMPRSS5 TNC TNFAIP2 TNFRSF10A TNFRSF10B TNFRSF10C TNFRSF19 TNFRSF1B TNFSF10 TNFSF13 TNN TNR TNXB TOP1 TOR1AIP1 TP53I3 TPMT TPP1 TPSAB1 TREH TRIM58 TSPAN8 TTF2 TTR TXNDC15 TYRO3 ULBP2 UMOD UPB1 UROD VASN VCAM1 VCAN VEGFA VIT VMO1 VNN1 VNN2 VSIG10 VSIR VTCN1 VWC2 WASF1 WFDC1 WFDC12 WFIKKN1 WFIKKN2 XCL1 ZBTB16 ZP3
Column: jci-134-181802-s027.xlsx-ST5-Assay

Paper: PMC11527441 (part 1 of 2)
